Gene lists read by software from the paper's tables and supplementary files (Rummagene). Names were converted to human gene symbols, whatever the organism studied; row order is not kept.

Genes (84): ABCB1 ABCB11 ABCC8 ABL1 ACADM ACSL1 ACVRL1 ADH1B ADIPOQ AKR1C2 AKR1C3 AKT1 ALDH2 ALK ANK2 CD40 CHUK CNR1 CNR2 COX8A CRP CSF2 CYP1A1 CYP27B1 CYP2R1 CYP3A4 CYP4F2 DRD2 DRD4 EDN1 EDNRA ESR1 F2 FASLG GC GJA5 HCK HSPA5 HTR2A IFNG IGF1 IKBKB IL18R1 IL1A IL2 IL4 IL6 IVD KCNA5 MPL MPO MT-CO1 MT-CO2 MTTP NFKB1 NFKBIA NOS1 NOS2 NOS3 NQO1 NR1H4 NR1I2 NR3C1 PAH PFKL PGR PLA2G2E PLCB1 PPARA PPARD PPARG PTGS1 PTGS2 S100A8 S100A9 SPARC SRD5A1 STX1A TBX21 TNF TP53 TPMT VCAM1 VDR
Column: ECAM2020-4780383.nxml--Genes
Caption: be potential targets for diseases [17]. Genes were ranked by degree as shown in **Table 2**  Common target gene dimension rankingIL6TP53PTGS2AKT1TNFIL1βNFKB1F2IL4NOS3IL2PPARGIGF1IFNGNOS2EDN1CSF2ESR1VCAM1NFKBIACRPPPARAMPONR3C1NOS1CYP3A4FASLGCD40ADIPOQIKBKBABL1PTGS1CYP1A1CHUKTBX21S100A8AKR1C3PGRVDRNR1I2ACSL1CNR1MT-CO2ABCB1MPLALDH2CYP27B1HCKS100A9EDNRANQO1HSPA5CYP4F2HTR2AGCCYP2R1MT-CO1PLCB1IL18R1ACADMPPARDMTTPNR1H4PLA2G2EALKDRD2DRD4ABCB11AKR1C2CNR2ABCC8SRD5A1SPARCCOX8AIVDACVRL1PFKLSTX1AKCNA5TPMTANK2ADH1BPAHGJA5

Paper: PMC7306883
